Paper: PMC10964108
Gene lists read by software from the paper's tables and supplementary files (Rummagene). Names were converted to human gene symbols, whatever the organism studied; row order is not kept.

Column: CN-22-1064.nxml-Table_1-Targets
Genes (6): G6PD, PTPN1, TIMP3, GAK, CORO1C, BDNF
